Paper: PMC5187819
Source: Rummagene, which extracts columns of genes from supplementary tables. Genes are given as human symbols even where the study used another organism, and not in the table's order.

Column: ijms-17-02019.nxml--Gene_Symbol
Caption: synthase and cyclooxygenase ((PTGS2) referred to as COX-2) and heparin-binding EGF-like growth factor (HBEGF) (**Table 1**)  Fold change (FC) in gene expression after olive leaf extract (OLE) supplementation relative to placebo (PBO) with p-valuesG0S2EGR1CXCL8 (IL-8)COX-2 (PTGS2)EGR2KLF3HBEGFNR4A2NDC80MXD1NCAPGOSMNAP1L3MIER3ID3
Genes (13): NDC80, MIER3, NCAPG, G0S2, NR4A2, NAP1L3, EGR1, KLF3, ID3, MXD1, EGR2, HBEGF, OSM
